Gene lists read by software from the paper's tables and supplementary files (Rummagene). Names were converted to human gene symbols, whatever the organism studied; row order is not kept.

Genes (67): IPMK, TSC1, ITPK1, OTULIN, TNFRSF1B, ZBP1, DIABLO, MLKL, RIPK3, BACH2, LEF1, TLR3, APP, MAP3K7, FADD, BCL2, RIGI, AXL, FLT3, HSPA4, CFLAR, TRIM11, GATA3, SIRT2, IDH1, KLF9, HAT1, TERT, DNMT1, TNFRSF21, MYC, MPG, TNF, RNF31, BCL2L11, SLC39A7, BRAF, STAT3, ID1, EGFR, HSP90AA1, SIRT1, USP22, TNFRSF1A, SIRT3, RIPK1, FASLG, SPATA2, TARDBP, PLK1, CYLD, BNIP3, FAS, HDAC9, CD40, MAPK8, TRAF2, CDKN2A, IDH2, SQSTM1, CASP8, MYCN, ALK, ATRX, TNFSF10, PANX1, STUB1
Column: 432_2024_5682_MOESM1_ESM.docx-0-Genes

Paper: PMC11026213
